Paper: PMC8434958
Source: Rummagene, which extracts columns of genes from supplementary tables. Genes are given as human symbols even where the study used another organism, and not in the table's order.

Column: v1.xml-Table_5-Gene
Genes (5): ENTREP2, ANTXR1, APOBEC1, ENPP6, ADRA1A
